Source: Rummagene, which extracts columns of genes from supplementary tables. Genes are given as human symbols even where the study used another organism, and not in the table's order.

Genes (33): ABLIM3, ACSM5, BCCIP, CBFB, CDKL3, CLYBL, CTNNAL1, CYP4A11, DYNLT1, FNTA, H6PD, HSD17B13, ITGAX, KCNQ1, MACC1, MYLK3, NPL, ODC1, OST4, PGM3, RFC4, RNLS, RPS19, SERP1, SF3B6, SLC22A9, SLC39A8, SNCAIP, SPTSSA, STYXL1, TRIM34, UGDH, WDR74
Column: Table_5.XLSX-Sheet_1_-_Frontiers_GREEN_GSEA-Unnamed_3
Caption: Click here for additional data file

Genes (22): B3GNT4, BANK1, CALCRL, COL21A1, EPHB1, ERMAP, FAM111B, GLDC, IPO4, KCNJ5, LRTM1, LTBP3, NPHS1, NT5E, ORAI3, PMVK, PUS1, PUS3, RIN2, SALL2, ZHX3, ZNF749
Column: Table_4.XLSX-Sheet_1_-_Frontiers_BLACK_GSEA-Unnamed_4
Caption: Click here for additional data file

Genes (1165): A2ML1, AARD, ABCA1, ABCD1, ABHD3, ABLIM3, ABT1, ACACB, ACCS, ACSM5, ACSS1, ACTN1, ACTR6, ACYP1, ADAM12, ADAM28, ADAP1, ADGB, ADGRG6, ADGRL4, ADHFE1, ADIRF, ADORA3, ADRA2C, ADRB1, ADRB2, ADRM1, AFAP1, AFG2B, AGPAT4, AHSA1, AK7, AKAP5, AKNA, AKR1C2, ALDH1A2, ALDH1A3, ALDH4A1, ALDH8A1, ALDOA, ALG2, ALKBH2, ALYREF, AMIGO3, ANAPC11, ANGPTL7, ANKDD1B, ANKFN1, ANKLE1, ANO4, ANTKMT, ANXA5, AOAH, AOC2, AP1S1, APCDD1, APLN, APRT, AQP6, ARHGAP15, ARL17B, ARPC5L, ARRDC3, ARRDC5, ARSL, ARVCF, ASPN, ATAD3A, ATF1, ATG101, ATP1B2, ATP1B3, ATP5F1B, ATP5MC1, ATP5MF, ATP5MG, ATP5MJ, ATP5MK, ATP6V0B, ATP6V0D2, ATP6V1E1, ATP6V1G1, ATP6V1H, ATRNL1, AURKAIP1, AVPI1, B3GALT5, B3GNT4, BACE2, BAD, BANF1, BANK1, BCAR1, BCAS2, BCCIP, BEND3, BEND5, BEX2, BHLHE40, BICC1, BLOC1S4, BLVRA, BLVRB, BMAL2, BMP2, BNIP1, BOLA2B, BOLA3, BORCS6, BRF2, BRICD5, BRIX1, BRMS1, BSG, BTBD10, BTBD19, BTN3A2, BTNL9, BUD23, BUD31, BYSL, C11orf65, C12orf42, C12orf57, C19orf44, C1QTNF5, C1orf54, C2CD4C, C2CD4D, C2orf42, C2orf92, C3, C5orf34, C7, CA2, CABP7, CACNA2D2, CACNA2D4, CACYBP, CALCRL, CALR, CAMK2G, CARD19, CASP1, CASP4, CASZ1, CBFB, CCDC126, CCDC13, CCDC163, CCDC170, CCDC192, CCDC198, CCDC24, CCDC69, CCDC78, CCDC80, CCDC85B, CCDC9B, CCER2, CCNA2, CCNB1IP1, CCND1, CCT3, CCT4, CCT5, CCT6A, CCT8, CCZ1B, CD151, CD36, CD63, CD83, CD84, CDC34, CDC37, CDC37L1, CDC42EP4, CDHR1, CDHR3, CDKL3, CDKN2B, CEBPB, CEMIP, CENPP, CENPV, CETN3, CFAP210, CFAP300, CFAP65, CFAP70, CFB, CFH, CHAC2, CHCHD1, CHCHD2, CHORDC1, CHPF, CHRNA10, CHST2, CIAO2B, CIITA, CKS1B, CLEC19A, CLEC2B, CLEC4A, CLEC7A, CLIC1, CLIC2, CLMP, CLN6, CLPP, CLYBL, CMTM7, CNMD, CNN3, CNPY2, CNTD1, CNTNAP3B, COA6, COCH, COL19A1, COL21A1, COL27A1, COL28A1, COL6A6, COLEC12, COMMD6, COMMD8, COPE, COPRS, COPS4, COPS9, COX14, COX6C, COX7A2, COX7A2L, COX7B, COX8A, COXFA4, CPM, CPNE8, CRB2, CRELD1, CRELD2, CRIP2, CRISPLD2, CRY1, CSF1, CSF2RA, CSKMT, CSRP2, CTNNAL1, CTRL, CTXND1, CUBN, CYB5A, CYP1B1, CYP2D7, CYP3A5, CYP4A11, CYTH4, DAAM2, DCAF13, DCAF4L1, DCDC2B, DCHS2, DCPH1, DCT, DCTN3, DCTPP1, DDRGK1, DDX47, DEDD2, DERL3, DGUOK, DHCR7, DHFR, DHRS12, DHRS13, DHX34, DLAT, DNAAF1, DNAH1, DNAH9, DNAJA1, DNAJB2, DNAJB4, DNAJB5, DNAJB9, DNALI1, DND1, DOC2B, DOHH, DOK3, DOK5, DOLPP1, DPM2, DPM3, DRAP1, DRC1, DRC3, DSCC1, DUSP23, DUSP6, DVL1, DYNLL1, DYNLT1, DYRK3, DYSF, DZIP1L, E2F5, EAF2, EBNA1BP2, ECI2, ECM2, ECSIT, EEPD1, EFHC2, EGF, EGLN2, EHMT1, EIF2B3, EIF2S2, EIF3I, EIF4A1, EIF4A2, EIF4EBP1, EIF6, ELOB, EMCN, ENO1, ENPP3, EOLA1, EPHB1, EPSTI1, ERMAP, ERRFI1, ESRRA, ETFB, ETHE1, ETNK2, ETS2, ETV1, EVC, EXOC3L2, EXOSC4, EXOSC5, EXOSC7, F2RL1, FABP3, FAM110C, FAM111B, FAM156A, FAM162A, FAM167A, FAM20C, FAM47E, FAP, FAU, FBXL14, FCHSD1, FDPS, FDX2, FERMT2, FGD2, FGD3, FGF11, FGFBP3, FGFR3, FHAD1, FKBP4, FLNA, FLYWCH2, FMNL3, FN1, FNDC9, FNTA, FOSL2, FOXM1, FREM1, FRMPD2, FSTL3, FTCD, FXYD5, FZD8, GABRE, GADD45GIP1, GAL3ST4, GALK1, GALNT11, GALNT8, GALR1, GAPDH, GAREM2, GAS1, GATAD2A, GCHFR, GCNT1, GEM, GET1, GFM2, GGCT, GIMAP1, GJA1, GJA4, GLA, GLDC, GLRX2, GLUD2, GMIP, GNAT2, GNB1L, GNG5, GNL3, GNRHR, GOLGA8A, GOLGA8B, GOLGA8J, GOLGA8O, GOLGA8Q, GON7, GPN1, GPR17, GPR34, GPR35, GPR37L1, GPR45, GPR88, GPX2, GPX3, GPX4, GRAMD2A, GRAP, GREB1L, GRHL1, GRID2, GRIK1, GRK5, GRPEL1, GSG1L, GSKIP, GSTM3, GSTO1, GUK1, GYPC, H2AZ1, H2BC3, H4C14, H4C15, H4C16, H4C2, H4C3, HAGHL, HAP1, HAVCR1, HAX1, HDIP1, HECTD2, HELLS, HEMK1, HERC6, HHEX, HIF3A, HINT1, HJURP, HLA-DOA, HLA-DPB1, HMGA1, HMGCR, HMGCS1, HOGA1, HOMER1, HRAS, HRH1, HSD17B12, HSF4, HSP90AA1, HSP90AB1, HSP90B1, HSPA4, HSPA8, HSPA9, HSPD1, HSPE1, ID3, ID4, IDI1, IER2, IFIT3, IFITM3, IFNK, IFRD1, IFRD2, IGF1, IGF2BP2, IGFBP4, IGFBP7, IGSF1, IGSF10, IKZF1, IKZF4, IL10RA, IL11RA, IL18, IL33, IMMP1L, IMMP2L, IMPDH2, ING1, ING2, INSM1, IPO4, IQUB, IRF5, ISOC2, ITGAE, ITGAX, ITPKC, JMJD6, JTB, KASH5, KCNE4, KCNJ5, KCNK12, KCNQ1, KDM4D, KIAA1755, KITLG, KLHL25, KY, LACC1, LAMTOR4, LAPTM4B, LAT, LCA5L, LCAT, LCP2, LDHA, LDHAL6A, LDLR, LIG4, LILRB1, LMAN2L, LMNTD1, LOC100996598, LOC101927345, LOC102723564, LOC102724200, LOC105369669, LOC105374341, LOC728392, LOC730098, LOXL2, LOXL3, LPCAT2, LPIN3, LRIF1, LRMDA, LRRC37A2, LRRC3C, LRRC59, LRRC70, LRRC71, LRRFIP1, LRRK1, LRTM1, LSMEM1, LXN, LYAR, LYSET, MACC1, MAD2L2, MAFB, MAFK, MAGEA10, MAGED4, MALSU1, MAML3, MAMSTR, MAOA, MAP2K3, MAP3K7CL, MAP3K8, MBD6, MCRIP1, MCRIP2, MCUB, MDH1B, MDK, MEA1, MED30, MELTF, MERTK, METRNL, METTL18, MFSD2A, MGST1, MICOS13, MIF, MIIP, MIXL1, MLIP, MMADHC, MMP2, MNMIP1, MOB2, MPC1, MPC2, MPEG1, MPZ, MRPL17, MRPL18, MRPL20, MRPL3, MRPL35, MRPL36, MRPL46, MRPL51, MRPL52, MRPL53, MRPS12, MRPS18C, MRPS33, MRPS34, MRPS35, MRPS9, MRS2, MSMO1, MT1M, MT1X, MT2A, MT3, MTCL3, MTLN, MVD, MXD1, MYBPHL, MYDGF, MYLK3, MYOM2, MZT2A, MZT2B, NAA38, NAALADL2, NAB2, NALF2, NAMPT, NANOG, NANS, NBEAL2, NBPF14, NBPF26, NBPF9, NCAN, NDUFA11, NDUFA13, NDUFA3, NDUFA7, NDUFAF1, NDUFAF4, NDUFAF5, NDUFB2, NDUFB4, NDUFB5, NDUFB6, NDUFB7, NDUFB8, NDUFS7, NDUFS8, NEBL, NEU1, NFKB2, NFKBIE, NGDN, NHLRC1, NHP2, NHSL1, NIBAN1, NIFK, NIPSNAP3A, NKD1, NKPD1, NLRP1, NLRP3, NMB, NME1, NME2, NOCT, NOL3, NOMO2, NPHS1, NPL, NPNT, NRBF2, NRM, NSMCE1, NSUN5, NT5C3B, NT5E, NTHL1, NTMT1, NUDCD1, NWD1, NYNRIN, OAZ1, ODAD4, ODC1, OLFML1, OLFML3, OPN3, ORAI3, OST4, P2RY10, P4HA1, P4HA2, PAFAH1B3, PAMR1, PAPLN, PAPPA2, PASK, PAXX, PBLD, PCBD1, PCSK5, PDCD2, PDCD5, PDE10A, PDGFA, PDIA3, PDIA4, PDIA6, PDK1, PDPN, PDRG1, PDZD7, PEAK3, PEG10, PET117, PEX7, PFDN2, PFDN6, PGAM1, PGM3, PHB1, PHETA2, PHEX, PHKG1, PHYHD1, PIGA, PILRA, PIM1, PIM2, PIM3, PIPOX, PKD2L2, PKN3, PLAG1, PLCB2, PLEKHH2, PLIN1, PLIN2, PLIN5, PLK3, PLOD2, PLP2, PLPBP, PLPP4, PLSCR1, PLXDC1, PMVK, PNP, PNPLA1, PNPLA3, PNPLA8, POFUT4, POLD2, POLE, POLR1D, POLR1H, POLR2J3, POLR3K, POMZP3, POPDC3, POR, POU2F2, PPID, PPP1R14B, PPP1R1C, PPP1R35, PPP1R37, PPP1R3C, PPP1R7, PPP2R2D, PPP2R3C, PRDM16, PRDM8, PRDX4, PRDX5, PRELID1, PRKAR2B, PRMT1, PRMT2IP, PROS1, PRR7, PRSS48, PSD2, PSKH1, PSMA1, PSMB1, PSMB3, PSMD8, PSMG3, PTCH1, PTGES3, PTGS1, PTPN18, PTRH1, PUS1, PUS3, PUSL1, PXDC1, PYCR1, PYGL, PYGM, QRICH2, RAB39A, RAB5IF, RABEPK, RAD51AP1, RAD54L, RALB, RAMAC, RAN, RASAL1, RASD1, RASSF4, RBM38, RBM42, RCC1, RCN1, RDH10, RELT, RFC4, RFK, RFLNB, RGPD8, RGS14, RGS20, RGS9, RHEB, RIBC1, RIN3, RIOK3, RIPPLY2, RNASEH2A, RNASEH2B, RNF113A, RNF212, RNF4, RNF6, RNH1, RNLS, ROMO1, ROPN1L, RPF2, RPL10A, RPL18A, RPL21, RPL27, RPL31, RPL35, RPL35A, RPL36, RPL36AL, RPL37, RPL37A, RPL38, RPL39, RPP40, RPS10, RPS10-NUDT3, RPS14, RPS17, RPS18, RPS23, RPS29, RPS5, RPS7, RRAGD, RREB1, RTEL1, RTP5, RUNX1, RUNX2, RUVBL2, S100A10, S100A16, S100A6, SACK1B, SALL2, SAMD13, SAMD14, SAMD3, SAMSN1, SATB2, SBNO2, SCAND3, SCG2, SCNM1, SDHB, SDHD, SDK2, SEC11C, SEC13, SEC14L4, SEC24D, SEC61B, SEC61G, SELENOH, SELENOK, SELENOM, SELENOS, SERHL2, SERP1, SERTAD4, SESN2, SFTPC, SGCD, SGMS2, SH2B2, SH3BGR, SH3RF1, SHC4, SHCBP1, SHMT2, SIAH2, SIRT4, SIVA1, SIX4, SLAMF6, SLC10A3, SLC12A8, SLC16A3, SLC19A2, SLC22A13, SLC22A9, SLC25A1, SLC25A19, SLC25A39, SLC25A4, SLC25A41, SLC29A1, SLC30A1, SLC35E4, SLC38A3, SLC39A14, SLC39A8, SLC3A2, SLC47A1, SLC52A2, SLC6A11, SLC7A5, SLC8A1, SLCO2B1, SLCO4A1, SMARCD3, SMIM29, SNAPC2, SNCAIP, SNRPB, SNRPG, SNURF, SNX3, SOD1, SOD2, SPAG8, SPATA24, SPATA31F1, SPATC1L, SPDYE11, SPDYE2, SPIB, SPIN2B, SPINDOC, SPNS2, SPSB2, SPTSSA, SQSTM1, SRP19, SRPRB, SRSF7, SRXN1, SS18L2, SSPN, SSTR2, STIP1, STK40, STPG1, STRAP, STYXL1, SUCLG1, SUGCT, SULT1A2, SURF2, SVEP1, SVIP, SYK, SYTL4, TAF10, TAF4B, TARS1, TAS2R14, TAS2R31, TAS2R46, TBL2, TBXAS1, TCEAL9, TCF7L2, TCP1, TDRKH, TEAD2, TET3, TEX26, TEX30, TFRC, TGDS, TGIF2, TGM2, THAP1, THAP2, THEMIS, THOC3, THRB, TICRR, TIMM17B, TIPARP, TKT, TLCD1, TLR2, TMBIM1, TMC5, TMED9, TMEM100, TMEM106A, TMEM106C, TMEM116, TMEM126A, TMEM132E, TMEM14A, TMEM156, TMEM176A, TMEM198, TMEM200A, TMEM258, TMEM52B, TMEM60, TMEM86A, TMEM91, TMSB10, TMTC1, TMUB1, TNFAIP2, TNFAIP8, TNFRSF11A, TNK1, TOMM34, TP53I11, TPI1, TPST1, TRAPPC4, TRAPPC5, TRDMT1, TRIAP1, TRIB3, TRIM34, TRIM36, TRIM47, TRIM66, TRMT112, TSEN34, TSPAN11, TSPAN2, TSPO, TSR3, TSSC4, TTC21A, TTC32, TTC34, TTC4, TUBA1B, TUBB1, TUBB4B, TUBB6, TUFM, TVP23B, TXNRD3, TYW3, TZMP1, UAP1, UBASH3B, UBL5, UCP3, UGDH, ULBP1, UQCC4, UQCR10, UQCR11, UQCRH, USP17L15, USP50, USP6, USPL1, UTP18, VDR, VIM, VIPR2, VSTM2B, VWCE, WARS1, WAS, WDR18, WDR74, WDR83OS, WDR86, WDR93, WFDC2, WNT7A, XBP1, YARS1, YBEY, YBX3, YJEFN3, ZBTB8B, ZCWPW2, ZFAND1, ZFAND2A, ZFHX3, ZFP36L2, ZHX3, ZNF165, ZNF184, ZNF19, ZNF222, ZNF263, ZNF365, ZNF385A, ZNF408, ZNF420, ZNF442, ZNF565, ZNF572, ZNF575, ZNF618, ZNF622, ZNF695, ZNF703, ZNF749, ZNF83, ZNF844, ZNF846, ZNF85, ZNHIT1, ZSCAN31, ZW10
Column: Table_3.XLSX-Female_Hippocampus-gene_symbol
Caption: Click here for additional data file

Genes (1168): A2ML1, AAGAB, ABCC2, ABCC6, ABI3, ABI3BP, ABTB2, ACACB, ACAT2, ACCS, ACOT4, ACOT9, ACTR6, ADA2, ADAM12, ADAM19, ADAMTS17, ADAMTS6, ADAMTSL2, ADAMTSL3, ADARB2, ADCY8, ADGB, ADGRD1, ADGRG6, ADIRF, ADRA2C, ADSS1, AGPAT2, AGRN, AHDC1, AHRR, AIFM3, AKNA, AKR1C2, AKR7A3, ALDH1A2, ALDH8A1, ALDOC, ALKBH3, ALOX5, AMACR, AMIGO3, ANGPTL2, ANGPTL7, ANKMY2, ANKRD13B, ANKRD23, ANKRD29, ANKRD62, ANLN, ANO7, ANPEP, ANTXR2, ANXA1, ANXA7, ANXA9, AP2M1, AP2S1, AP3S2, APBA3, APC2, APOL3, ARHGAP22, ARHGAP27, ARHGAP28, ARHGAP42, ARHGDIB, ARHGEF10L, ARHGEF37, ARID3A, ARL17B, ARMC3, ARRDC2, ARRDC5, ARSG, ARSI, ARSL, ART3, ARV1, ASIC4, ATG16L2, ATP5F1A, ATP5MGL, ATP5MJ, ATP5MK, ATP5PO, ATP6V1A, ATP6V1E1, ATP8B4, AURKA, B2M, B3GALNT1, B4GAT1, BAG2, BAHCC1, BAMBI, BATF3, BBC3, BCAS1, BCAT1, BCL6, BEX2, BEX3, BNIP1, BNIPL, BOLA2, BRDT, BRF2, BRME1, BTBD3, BTC, BTN2A2, BTN3A1, BTN3A3, BZW2, C11orf42, C12orf42, C12orf60, C17orf100, C17orf58, C18orf54, C1QC, C1QL1, C1QL2, C1orf162, C2, C20orf203, C2CD4C, C2orf81, C3AR1, C5orf22, C7, C8orf88, CA10, CA2, CACNG5, CAPN15, CARHSP1, CASKIN2, CASP1, CATSPERT, CBLN3, CBR3, CBX8, CCDC102B, CCDC150, CCDC152, CCDC163, CCDC17, CCDC24, CCDC28B, CCDC40, CCDC61, CCDC69, CCDC85B, CCDC88B, CCDC88C, CCDC9, CCER2, CCM2L, CCNA2, CCNB1, CCT6B, CD101, CD151, CD22, CD53, CDC42EP2, CDCA7L, CDH13, CDHR1, CDK18, CDK2AP2, CDKN2A, CEACAM1, CEACAM19, CEBPB, CEMIP, CENPB, CENPH, CENPP, CFAP36, CFAP43, CFAP53, CFAP58, CFAP61, CFAP65, CFAP96, CGN, CHAF1A, CHCHD6, CHDH, CHORDC1, CHST14, CHST3, CHST6, CIAPIN1, CIART, CIB2, CIP2A, CITED4, CKAP2, CKAP2L, CKS1B, CLDN15, CLDN5, CLEC14A, CLEC19A, CLEC4A, CLEC7A, CLMN, CLVS1, CMC1, CMSS1, CMTM3, CNGA3, CNKSR1, CNKSR3, CNMD, CNTN2, COL25A1, COL27A1, COL4A2, COL5A1, COL6A1, COLGALT1, COMMD1, COPS4, COQ4, COX18, COX7A1, COX7A2, COXFA4, CPLX3, CPM, CPT1B, CRB2, CRIP3, CRISPLD1, CRMP1, CROCC, CRTC2, CRY2, CRYGS, CRYZ, CSF3R, CTDP1, CTNNAL1, CTRL, CTSK, CTSV, CTU2, CTXND1, CWF19L1, CXCL5, CYP2B6, CYP2D7, CYP2J2, CYP3A5, DAAM2, DBF4, DCC, DCT, DCTN3, DCTPP1, DDO, DDX11, DDX25, DDX28, DDX31, DDX39A, DDX39B, DDX54, DECR2, DENND2C, DERL3, DHCR24, DHFR, DHRS3, DHX58, DIO1, DMXL2, DNAAF19, DNAH10, DNAJB7, DNMT3B, DOCK5, DOK3, DONSON, DPF3, DPH6, DPY30, DPYSL5, DRC1, DRG1, DSG3, DSN1, DSTN, DTD1, DTNBP1, DUS4L, DUSP23, DYNC1I1, DYNC1LI1, DYNLT3, DYRK4, DYSF, EAF2, EBP, EBPL, ECM2, EFHC2, EFHD1, EGF, EHD3, EHHADH, EID2B, EIF2AK2, EIF2B3, EIF3C, EIF3CL, EIF3F, EIF4EBP1, ELK3, ELL3, ELMO1, EMB, EME1, EMILIN1, EMILIN3, ENDOV, ENGASE, ENKD1, ENO2, ENY2, EOLA2, EPS8L2, EPSTI1, ERAP2, ERG, EYA4, F2RL1, F5, FABP7, FAM124A, FAM13C, FAM156A, FAM156B, FAM162A, FAM184A, FAM186A, FAM221A, FAM222A, FAM228A, FAM3C, FAM43A, FAM47E-STBD1, FAM53A, FAM53B, FAM9B, FANCA, FANCI, FAS, FBF1, FBXL22, FBXO46, FCHO1, FDPS, FES, FEZF2, FGD3, FH, FHIP1A, FIBP, FKBP5, FKBP7, FLT1, FLVCR2, FMO4, FOLR2, FOXO4, FRAT2, FRMPD2, FSAF1, FSIP2, FXYD5, FZD2, FZD5, FZD8, GAL3ST1, GALE, GALNT12, GAREM2, GAS2L1, GBGT1, GEM, GET3, GFAP, GFRA1, GGTA1, GHITM, GIMAP7, GLRX, GMFG, GNA14, GOLGA8B, GOLGA8R, GON7, GPAT2, GPATCH2, GPC2, GPHRB, GPN1, GPR12, GPR146, GPR17, GPR35, GPR45, GPSM1, GPSM3, GPX2, GPX3, GRAMD2A, GREB1L, GRIK3, GSDMC, GSS, GSTA4, GSTO1, GTF2H2, GULP1, GXYLT2, GYG2, H1-2, H2AC21, H2AC8, H2BC11, H4C14, H4C15, H4C3, HAS3, HDAC10, HELZ2, HENMT1, HEPN1, HERC5, HERC6, HES1, HEXD, HEXIM1, HIF3A, HIP1, HLA-DMB, HLA-DPA1, HMCES, HMG20B, HMGB2, HMGB3, HMGCL, HMGCR, HMGCS1, HPCAL1, HPSE2, HR, HS3ST1, HSD17B10, HSD17B12, HSDL1, HVCN1, HYAL1, HYAL2, HYAL3, IAH1, IDI1, IDI2, IER3, IFI27, IFIH1, IFIT2, IFIT3, IFT27, IFT43, IGSF10, IGSF6, IL12RB2, IL15, IL15RA, IL16, IL4R, IL7, IMPG1, INO80B, INSIG1, INSL6, IP6K3, IPO4, IRAK1, IRAK2, IRF5, IRF9, ISYNA1, ITFG1, ITFG2, ITGAE, ITGAL, ITGB3BP, ITPKB, IVNS1ABP, IZUMO4, JADE3, JOSD2, JUP, KANTR, KBTBD4, KCNA6, KCNH7, KCNIP3, KCNJ2, KCNJ8, KCNK10, KCNMB3, KCNV2, KCTD8, KDM4D, KIAA1217, KIAA1755, KIF11, KIF1C, KITLG, KLF15, KLHDC9, KLHL17, KLHL30, KLKB1, KNOP1, KTI12, LAMA3, LAMA5, LAT, LAX1, LCA5L, LCAT, LCMT1, LCTL, LDLR, LEAP2, LEPR, LGALS3, LHFPL1, LILRB1, LIME1, LIX1, LLGL1, LLGL2, LMF1, LMNTD1, LMO2, LNP1, LOC101060445, LOC105376722, LOC730098, LOX, LOXL3, LOXL4, LRCH4, LRFN3, LRFN4, LRP5, LRRC1, LRRC32, LRRC37A2, LRRC45, LRRC4B, LRRC61, LRRC71, LRRC9, LRRD1, LSS, LTA, LTB4R, LTBP3, LTBR, LUZP2, LXN, LY6G5B, LY86, LYAR, LYRM9, LZTS2, MAB21L2, MAD2L1, MAD2L1BP, MAFB, MAFK, MAGEH1, MAK, MAMDC4, MAN1A1, MAN2A1, MAP10, MAP3K11, MAP3K15, MAP3K6, MAP3K7CL, MARCHF1, MARCHF3, MBD3, MBOAT4, MCM6, MCM7, MDH1B, MDK, MDP1, MEIOC, MEIS2, METRNL, METTL22, METTL23, MGMT, MICAL1, MICALL1, MICU1, MID1IP1, MINDY1, MINDY4, MIPEP, MLIP, MLXIPL, MMP15, MMP28, MNDA, MOAP1, MOB3B, MORN1, MOSPD2, MPP1, MPPED2, MPST, MPZ, MROH7, MRPL20, MRPL34, MRPL41, MRPL55, MSMO1, MT1M, MT1X, MT2A, MYCN, MYD88, MYO18A, MYO1D, MYO7A, MYOM2, MZT2A, NAAA, NAALAD2, NACC2, NAE1, NBPF1, NBPF10, NCBP2AS2, NCF4, NDE1, NDRG1, NDUFA11, NDUFA7, NDUFA9, NDUFAF2, NDUFAF5, NDUFC1, NDUFS4, NDUFS6, NECAP1, NEDD8, NEK2, NEURL1B, NFATC4, NFIC, NFKBIA, NFKBIE, NHERF2, NIBAN2, NIF3L1, NINL, NIT2, NKX2-2, NOP56, NOP58, NOPCHAP1, NOXRED1, NPFFR2, NPIPB6, NPM3, NPNT, NR2C2AP, NRP1, NRP2, NSMCE1, NT5C3A, NUDT1, NUDT2, NUDT7, NUTM2F, NWD1, NXPE2, NXPH3, OCIAD1, OCIAD2, ODAD1, OGA, OLFML2B, OLFML3, OR11A1, ORAI1, OTUB2, OVGP1, P2RX7, P2RY10, P2RY2, P4HA1, PABPC1L, PACSIN3, PAM, PAQR8, PARL, PARP10, PARP14, PBLD, PCBP3, PCDHGA9, PCK2, PCSK6, PDE1C, PDIA4, PDK4, PDPN, PDZD9, PEBP4, PECR, PEMT, PEX5L, PEX7, PFDN4, PFN2, PGBD2, PGM5, PHETA1, PIEZO1, PIEZO2, PIK3CG, PIM3, PIPOX, PITHD1, PKDCC, PLA2R1, PLAT, PLBD1, PLCD3, PLD5, PLEC, PLEKHB1, PLEKHH3, PLGRKT, PLIN4, PLXNB2, PLXNB3, PLXND1, PMEPA1, PMFBP1, PNMA8A, PNPLA1, PNPLA2, PNPLA7, POGLUT2, POLR2B, POLR2J2, POLR2J3, POP5, POPDC1, POU2AF3, POU3F3, POU6F2, PPAN, PPARG, PPIH, PPM1E, PPP1R14B, PPP1R2, PRCD, PRDM16, PREX1, PRH1, PRICKLE4, PRKAG1, PRKCE, PRKN, PRKX, PRMT9, PROCA1, PROSER3, PROX2, PRPH2, PRPSAP2, PRSS23, PRSS37, PRUNE2, PSMA3, PSMA4, PSMA5, PSMB8, PSMC1, PSMD7, PSMG1, PTGES, PTGR1, PTGS1, PTPN6, PTPRU, PUS3, PUSL1, PXK, PYCR1, PYGL, QDPR, QTGAL, RAB13, RAC3, RAD51AP1, RAD52, RAI1, RAI14, RAMAC, RAMACL, RARRES1, RASGEF1B, RASSF4, RBIS, RBM11, RBM38, RBP5, RCC1, RCN3, REEP4, RELA, RELT, RENBP, REXO1, RFX1, RGCC, RGL3, RGMA, RGPD1, RGS14, RGS19, RGS9, RGS9BP, RHBDF2, RHCG, RHEX, RHOBTB1, RHOG, RHPN1, RIBC1, RIGI, RIN3, RNASEH1, RND2, RND3, RNF175, RNF181, RNPEPL1, ROBO2, ROM1, RPL36A, RPUSD4, RRAGB, RTN4IP1, RUNDC3B, RUNX1, RXRA, S100A11, SAMD1, SAMD15, SAMD9L, SAPCD2, SASH3, SATB2, SBNO2, SCG2, SCG5, SCN1B, SCNM1, SCNN1D, SCRIB, SDK1, SEC23A, SEMA3A, SEMA3C, SEMA4G, SEMA5A, SEMA5B, SEPTIN10, SERAC1, SFTPC, SGCZ, SGK3, SH2B2, SH2D4A, SH3BGRL3, SH3BP2, SH3TC2, SHC2, SHC4, SHKBP1, SHLD1, SHROOM4, SIGLEC16, SIRT6, SKIC8, SLAMF6, SLAMF8, SLC12A2, SLC12A8, SLC16A10, SLC16A3, SLC19A2, SLC1A5, SLC25A10, SLC25A12, SLC25A25, SLC25A43, SLC25A48, SLC26A5, SLC28A2, SLC35G2, SLC36A2, SLC38A10, SLC38A2, SLC39A11, SLC39A12, SLC3A1, SLC44A4, SLC47A1, SLC4A1, SLC4A2, SLC6A12, SLC7A2, SLC9A3, SLCO1C1, SLCO4A1, SMCO4, SMIM30, SMIM5, SMIM8, SMOC1, SNAI2, SNAP47, SNED1, SOX11, SOX12, SOX15, SOX4, SP140, SPA17, SPACA6, SPAG8, SPARC, SPARCL1, SPATA1, SPATA31H1, SPC24, SPI1, SPINT2, SPR, SPSB2, SRARP, SS18L2, ST6GALNAC4, STARD5, STAT1, STEAP2, STEAP3, STK32A, STKLD1, STX19, STXBP2, SULF1, SUN2, SUPV3L1, SVEP1, SYNE3, SYNGR2, SYNJ2, SYNM, SYPL2, SYT6, TACR1, TAF11, TAF9, TAFA4, TAFA5, TARBP1, TAS1R3, TAS2R10, TAS2R30, TAS2R46, TAS2R50, TBC1D7, TBX15, TCIM, TCIRG1, TEAD2, TEDC1, TEPSIN, TEX10, TEX14, TGFB3, TGFBI, TGFBR3, TGM1, TGM2, THAP10, THAP3, THBS2, THOC3, THSD7B, TIMELESS, TLDC2, TLE2, TMC6, TMCO4, TMEM128, TMEM132E, TMEM14A, TMEM177, TMEM178A, TMEM182, TMEM184A, TMEM221, TMEM266, TMEM273, TMEM91, TMIGD3, TMUB1, TMX3, TNFRSF14, TNIP2, TOB1, TOP1MT, TP53AIP1, TP53I3, TP73, TPPP, TRAM1L1, TRAPPC2B, TRAPPC4, TRIM21, TRIM61, TRIM69, TRIP10, TRIP13, TRPC6, TRPM3, TRPV2, TRPV3, TRPV6, TSBP1, TSEN34, TSFM, TSLIG3C, TSNAX, TSPAN18, TSPAN2, TSPO, TSTD1, TTC12, TTC19, TTC22, TTC32, TTC34, TTC38, TTLL9, TUBB4A, TUFT1, TYROBP, UBALD1, UBASH3B, UCHL3, UNC13D, UQCC5, UQCRC1, UROS, USE1, USH2A, USP17L15, USP6, UTP14A, VAMP8, VARS2, VASP, VDAC2, VDAC3, VIM, VPS33B, VRK2, VWA5A, WAS, WDR49, WDR54, WDR86, WIPF1, WNT5B, WSCD1, WWTR1, XAF1, XKRX, XXYLT1, YDJC, ZBP1, ZBTB12, ZBTB16, ZBTB7A, ZBTB7B, ZBTB7C, ZDHHC13, ZFAND2A, ZFPM2, ZFYVE19, ZIK1, ZMYND12, ZNF134, ZNF136, ZNF157, ZNF222, ZNF224, ZNF304, ZNF331, ZNF416, ZNF418, ZNF441, ZNF442, ZNF449, ZNF462, ZNF467, ZNF488, ZNF524, ZNF57, ZNF575, ZNF593, ZNF622, ZNF658, ZNF691, ZNF692, ZNF699, ZNF703, ZNF714, ZNF716, ZNF718, ZNF728, ZNF761, ZNF768, ZNF77, ZNF771, ZNF775, ZNF85, ZNF99
Column: Table_3.XLSX-Male_Hippocampus-gene_symbol
Caption: Click here for additional data file

Genes (1174): A2M, AAMDC, AARD, ABCA7, ABHD12B, ABHD4, ABI3BP, ABRACL, ACCS, ACKR3, ACKR4, ACOT8, ACTR6, ACYP1, ADAM12, ADAM32, ADAMTS17, ADAMTS6, ADAMTS8, ADAMTSL2, ADAMTSL4, ADAP2, ADGRE2, ADGRG1, ADGRG6, ADGRL1, ADH5, ADIRF, ADRA2C, ADSS1, AGBL5, AGPAT2, AGRN, AHDC1, AHNAK, AHRR, AHSA1, AIF1L, AK6, AKR1C1, AKR1C3, AKR1D1, AKR1E2, AKR7A3, ALDH3A2, ALDH9A1, ALKBH2, ALX3, ANGPTL1, ANO8, ANOS1, ANXA4, AP1S2, APC2, APLN, APOBEC3A, AQP4, ARHGAP19, ARHGAP39, ARHGAP9, ARID3A, ARID3B, ARL17B, ARL4A, ARMC10, ARRDC3, ASIC1, ASIC3, ATF7IP2, ATG4A, ATN1, ATP1B2, ATP5IF1, ATP5MG, ATP5MGL, ATP5MJ, ATP6V1C2, ATPAF1, ATPSCKMT, B3GALNT1, BAG2, BAHCC1, BANF1, BANK1, BANP, BBOF1, BBS10, BBS12, BCCIP, BCL2L11, BCL2L15, BCL9L, BCS1L, BEX2, BICRA, BIN2, BLM, BLOC1S4, BLVRA, BLVRB, BMP8A, BOLA3, BPGM, BRDT, BRMS1, BST2, BTBD10, BTC, BTN2A1, BTN2A2, BTN3A3, C11orf24, C11orf65, C12orf75, C1QBP, C1QTNF5, C1R, C1orf210, C5, C5orf63, C7, C8orf76, CA3, CACNG5, CACYBP, CALR, CAMKMT, CAMTA2, CASP4, CATSPER2, CATSPERT, CBR3, CBX1, CCDC102B, CCDC107, CCDC117, CCDC121, CCDC126, CCDC144A, CCDC148, CCDC170, CCDC181, CCDC183, CCDC28A, CCDC34, CCDC90B, CCER2, CCNA2, CCNB1IP1, CCT3, CCT4, CCT5, CCT6A, CCT7, CCT8, CD22, CD226, CD3G, CD40, CD53, CD83, CD96, CDC26, CDC37L1, CDH17, CDHR1, CDK11A, CDO1, CEACAM19, CEACAM5, CELSR2, CELSR3, CENPW, CEP152, CETN2, CETN3, CFAP300, CFAP36, CFAP53, CFB, CFH, CHCHD2, CHCHD7, CHEK2, CHMP5, CHTF18, CIB1, CIC, CIMAP3, CKS1B, CLDN15, CLDN18, CLEC7A, CLIC1, CLIP3, CLTCL1, CMC4, CMSS1, CMTM7, CNBD2, CNOT3, CNRIP1, CNTNAP3B, COA3, COA4, COL25A1, COL28A1, COL5A1, COL6A1, COMMD10, COMMD6, COPRS, COPS9, COQ3, COQ6, COX14, COX17, COX7A2L, COX8A, CPED1, CPSF1, CPVL, CRACR2A, CRELD2, CRIP3, CROCC, CROT, CRX, CRYZ, CSF1, CSRP2, CTNNBL1, CTSH, CTSZ, CUTC, CWC27, CWF19L2, CXCL12, CXCL5, CYB5A, CYBRD1, CYTH4, DBF4B, DBX2, DCAF4L1, DCP2, DCTN3, DDAH2, DDB2, DDT, DDX59, DEFB109B, DERL2, DERL3, DHFR, DHRS4, DHX35, DIO1, DISP3, DLGAP4, DMAC1, DMGDH, DNAH1, DNAJA1, DNAJB4, DNAJC19, DOK3, DORIP1, DOT1L, DPCD, DPH5, DPM3, DPP3, DPY30, DR1, DRAM2, DRC11, DSE, DSTN, DUSP23, DUSP26, DUSP8, DUSP9, DYNLL1, DYNLT3, DYRK3, E2F5, EDA2R, EDNRB, EEF1A1, EEF1AKMT1, EEF1AKMT3, EEF1E1, EEF1G, EFCAB13, EFCAB5, EFEMP2, EGF, EHBP1L1, EHHADH, EID2B, EIF2B3, EIF3E, EIF3H, EIF3M, EIF4A2, EIF4B, ELAVL3, ELL3, ELMO3, ELOF1, EMC3, EMC7, ENDOU, EPHX1, EPHX2, EPN1, ERH, ERLEC1, ESD, ESS2, ETHE1, ETNPPL, EVA1C, EXD1, EXOSC7, EYA2, F2RL3, FAHD1, FAM131C, FAM156A, FAM156B, FAM90A1, FANCC, FANK1, FASN, FAT2, FAT4, FBRSL1, FBXO15, FCGR2A, FEZF2, FGF11, FGFR1OP2, FIP1L1, FKBP4, FLI1, FLNA, FOXF1, FOXO3B, FOXP4, FRK, FSAF1, FSTL1, FTL, FTSJ3, FURIN, FUS, FUZ, GABRG1, GALNT11, GALNT3, GALR1, GBP5, GCM2, GCNT7, GEM, GEMIN2, GET1, GFM2, GFUS, GGCT, GGH, GGTA1, GIMAP2, GIMAP7, GINS3, GJA1, GLI4, GLIPR1L1, GLO1, GLUD1, GLYCTK, GNA14, GNAT2, GNL3, GNPDA1, GNRH1, GNRH2, GON7, GPC1, GPCPD1, GPN2, GPR17, GPR179, GPSM3, GPT, GPX2, GPX7, GRIA4, GRIK5, GSDMA, GSTM3, GSTO1, GTF2B, GTF2F2, GTF3C3, GUCA1B, GYPC, GYS2, H1-2, H2AC20, H2AC21, H2AC8, H2AZ1, H2BC11, H2BC12, H2BC3, H3-3A, H3C4, H4C14, H4C15, H4C16, H4C2, H4C3, H4C5, H4C8, HABP4, HADHB, HAS3, HAVCR1, HAX1, HCFC1, HCN2, HCST, HELLS, HELZ2, HEMK1, HEPN1, HES6, HEY2, HIBADH, HIF3A, HIKESHI, HINT1, HMGB2, HMGN2, HMGN4, HPF1, HR, HSD17B13, HSD17B7, HSP90B1, HSPA4, HSPA8, HSPB8, HSPE1, ID3, IDO1, IER3IP1, IFI27L2, IFITM3, IFRD2, IFT27, IFT80, IGFBP4, IGFBP7, IL33, ILF2, ILK, ING4, INO80B, INTS8, IQCB1, IRF3, ISCU, ISOC2, IYD, JADE3, JRKL, JTB, KANTR, KCNA7, KCNG2, KCNJ2, KCTD11, KCTD15, KDM1B, KDM6B, KDR, KIAA1614, KIF20B, KIF21B, KIF6, KLHL12, KLHL13, KLKB1, KMT2B, KNSTRN, KRCC1, KRT10, L3MBTL3, LAGE3, LAMA1, LAMTOR2, LAPTM4B, LAX1, LCA5L, LDHD, LDLRAD1, LEAP2, LEKR1, LEPR, LGI1, LHFPL1, LIN7A, LIPH, LIPT1, LIX1, LLGL2, LLPH, LMAN2L, LOC101927345, LOC102723564, LOC102724200, LONRF3, LOXL2, LPL, LRFN3, LRMDA, LRRC3, LRRC37A, LRRC37A2, LRRK1, LRTM1, LSG1, LSMEM1, LST1, LTBP4, LURAP1L, LXN, LY86, LYAR, LYRM1, LYVE1, MAD2L1, MAGEA10, MAGEH1, MALSU1, MAP1LC3C, MAP1S, MAP3K10, MAP3K15, MAP3K20, MAPK7, MARVELD3, MATN2, MBD3, MCM6, MCM8, MCMDC2, MCUB, MDH1B, MDK, MEA1, MED20, MED30, METTL14, METTL15, MFAP3L, MGST1, MICA, MICALL2, MLXIPL, MMP24OS, MNT, MOCS2, MRFAP1L1, MROH1, MRPL11, MRPL13, MRPL18, MRPL32, MRPL33, MRPL34, MRPL35, MRPL50, MRPL51, MRPS10, MRPS14, MRPS24, MRPS9, MS4A2, MS4A4E, MT1M, MT1X, MT2A, MTIF2, MXRA7, MYBPC1, MYBPHL, MYCBPAP, MYCT1, MYDGF, MYL5, NACAD, NAGA, NAGS, NAMPT, NANOGP8, NBPF26, NCLN, NCOR2, NDUFA1, NDUFA12, NDUFA13, NDUFA2, NDUFA7, NDUFAF2, NDUFAF3, NDUFAF5, NDUFB2, NDUFB5, NDUFB6, NDUFC1, NEDD8, NEURL2, NFIC, NFIX, NGDN, NIBAN1, NLGN2, NLRC4, NOAZFP, NOMO2, NOP10, NOPCHAP1, NOSIP, NOVA2, NPM1, NPNT, NR1D1, NR1H3, NR2E1, NR2F2, NRM, NRP2, NT5C3B, NTHL1, NTNG2, NUCB2, NUDT1, NUDT17, NUDT18, NUDT2, NUDT21, NUP37, NXT1, ODAD3, ODC1, OR10AD1, OSCAR, OST4, OVCA2, OXER1, P2RX7, P3H2, P4HA2, PALLD, PALM2AKAP2, PAQR5, PAQR6, PARP4, PAX6, PBLD, PBX3, PBX4, PCBD1, PCGF1, PCNT, PDCD2, PDE6B, PDIA4, PDIA6, PDK4, PDLIM3, PDPK1, PER1, PFDN4, PFDN5, PGBD2, PGM5, PHB1, PHF5A, PHYHD1, PIERCE2, PIGC, PIGH, PIGL, PILRA, PIR, PITHD1, PKD1, PLAAT5, PLBD1, PLBD2, PLCD3, PLCXD1, PLEKHH3, PLGRKT, PLP2, PLPBP, PM20D2, PNPLA2, PNPLA7, PNPLA8, POLB, POLD2, POLK, POLR1E, POLR2I, POLR2J2, POLR2J3, POLR2K, POLR2L, POLR3K, POM121C, POMZP3, POP4, POU5F1, POU5F1B, POU5F2, PPFIBP2, PPIL1, PPP2R3C, PPP4R2, PRDX3, PRKAB2, PRKCD, PRKD2, PRKG2, PROCA1, PROKR2, PROS1, PROSER3, PRPS2, PRR12, PRR13, PRSS37, PRX, PSMA7, PSMB3, PSMB5, PSMB9, PSMC6, PSMD14, PSMD8, PSMG2, PSMG3, PTGR2, PTRH2, PWWP3B, PXMP2, PXN, PYCR1, PYROXD2, RAB11B, RAB39A, RAB41, RAB6C, RABGGTB, RABL2A, RAD54L, RADX, RAET1G, RAI1, RAMAC, RAMP2, RANGRF, RAP1GAP, RARRES2, RASA4, RASGEF1B, RBIS, RBM11, RBP5, RCBTB2, RCC1, RCN1, RDH14, RELN, RENBP, REXO1, RFC4, RFTN2, RGS22, RHBDF2, RHOC, RIBC1, RIDA, RIPOR1, RIPPLY3, RMND1, RNASEH2B, RNASEL, RNF126, RNF166, RNF17, RNF19A, RNF212, RNF44, RNFT1, RP9, RPA3, RPF1, RPIA, RPL10A, RPL11, RPL14, RPL17, RPL19, RPL21, RPL22, RPL23, RPL23A, RPL24, RPL26, RPL27, RPL27A, RPL30, RPL31, RPL32, RPL34, RPL35, RPL36AL, RPL37A, RPL38, RPL39, RPL4, RPL41, RPL5, RPL6, RPL7, RPL7A, RPS10, RPS11, RPS12, RPS13, RPS14, RPS15A, RPS17, RPS18, RPS19, RPS20, RPS24, RPS27, RPS27A, RPS27L, RPS29, RPS3, RPS3A, RPS4X, RPS5, RPS7, RPS8, RPS9, RPSA, RRM1, RRM2B, RRN3, RSL24D1, RTCB, RTEL1, RTP5, RTRAF, RUVBL1, RXRG, S100A13, SACK1E, SAMD15, SAMD4B, SAR1A, SCAF1, SCGB2B2, SCIMP, SDC4, SDCBP2, SDF2, SDHD, SDK2, SEC11C, SELENOF, SELENOK, SERHL2, SERP1, SESN1, SF3B5, SFTPB, SFXN2, SGCE, SH2D3C, SH3BGR, SHOC1, SHQ1, SIGLEC16, SIRT4, SIVA1, SKA2, SKI, SLAMF6, SLC13A3, SLC15A1, SLC15A3, SLC16A9, SLC19A3, SLC25A35, SLC25A45, SLC27A3, SLC27A5, SLC30A1, SLC35B1, SLC35C1, SLC4A7, SLC52A1, SLC5A6, SLC6A6, SLC7A6OS, SLC9A8, SLFN11, SLX1A, SLX1B, SMARCAL1, SMC2, SMC6, SMIM10, SMIM20, SMIM26, SMS, SNAP47, SNAPC5, SNRNP40, SNRPA, SNRPC, SNRPD2, SNRPG, SNURF, SOAT1, SOD1, SORD, SPA17, SPARC, SPART, SPATA18, SPATA24, SPDYA, SPDYE2, SPDYE21, SPDYE3, SPDYE5, SPDYE6, SPG21, SPINT2, SPNS1, SPR, SPRN, SPTLC3, SPX, SQOR, SRARP, SRCAP, SRP9, SRRD, SS18L2, STAP2, STARD5, STING1, STIP1, STK32A, STK32B, STOM, STOML2, STOX1, STPG2, STX19, STYXL1, SUB1, SVIP, SYF2, SYNGAP1, SYT6, TAF10, TAF5, TAPBPL, TAS2R4, TAS2R50, TBC1D10C, TBC1D7, TBX18, TCEA3, TCEAL2, TCEAL4, TCEAL5, TCEAL8, TCIM, TCIRG1, TCP1, TEAD2, TEDC1, TEDDM1, TEX26, TEX30, TGDS, TGFBR2, TGIF1, TGM2, THAP10, THAP2, THAP9, THG1L, THOC3, THSD7A, THYN1, TICAM1, TICRR, TIMM17A, TIMM17B, TIMM21, TIMM8A, TIMM8B, TINCR, TIPRL, TJP2, TLR1, TLR4, TMEM107, TMEM116, TMEM121B, TMEM126A, TMEM126B, TMEM151A, TMEM158, TMEM167B, TMEM176A, TMEM182, TMEM203, TMEM218, TMEM223, TMEM236, TMEM263, TMEM38B, TMEM45B, TMEM47, TMEM79, TNFSF15, TNK2, TNPO3, TNRC18, TOM1L1, TOMM22, TOMM5, TOMM7, TP53I3, TPST1, TPT1, TRIAP1, TRIM22, TRIM61, TRIM66, TRIML2, TRMT112, TRPM2, TRPM4, TRPT1, TRPV6, TSGA13, TSPAN33, TSPAN4, TTF1, TTLL1, TTPA, TTYH3, TUBB1, TUBB4A, TVP23B, TXNDC9, TXNIP, TXNL4B, TXNRD1, TYROBP, TYW3, TZMP1, UBA7, UBE2Q2, UBL5, UCHL3, UGCG, ULK1, UPF2, UPF3B, UPK1B, UQCC3, UQCC5, UQCR10, UQCRH, USP44, UTP18, VASH1, VBP1, VDR, VIM, VN1R2, VPS25, VPS29, VPS35, VPS72, VSX1, VWCE, WBP1, WDCP, WDR62, WDR83, WDR83OS, WDR90, WFDC8, WIZ, WSCD1, XBP1, XRCC4, XRRA1, YBX3, YIPF5, ZBED11, ZBED8, ZBED8L, ZBTB7A, ZC3H15, ZCCHC9, ZDBF2, ZFAND1, ZFP42, ZMAT2, ZMAT5, ZMIZ1, ZMIZ2, ZMYM1, ZMYND12, ZNF181, ZNF184, ZNF208, ZNF219, ZNF225, ZNF30, ZNF385A, ZNF408, ZNF442, ZNF468, ZNF517, ZNF534, ZNF547, ZNF582, ZNF600, ZNF610, ZNF616, ZNF670, ZNF703, ZNF77, ZNF813, ZNF83, ZNF844, ZNF845, ZNF865, ZNF888, ZSCAN31, ZSWIM4
Column: Table_3.XLSX-Female_temporal_neocortex-gene_symbol
Caption: Click here for additional data file

Paper: PMC9813497 (part 1 of 3)
